Paper: PMC11828771
Source: Rummagene, which extracts columns of genes from supplementary tables. Genes are given as human symbols even where the study used another organism, and not in the table's order.

Column: 12672_2025_Article_1927.nxml-Table_1-Gene
Genes (12): AKT1, CCL19, CCL21, CCR7, GAPDH, IL10, IL1B, IL4, MAPK3, NFKB1, PIK3CA, RAF1
